Paper: PMC9495752
Source: Rummagene, which extracts columns of genes from supplementary tables. Genes are given as human symbols even where the study used another organism, and not in the table's order.

Column: antioxidants-11-01830.nxml--Gene_Knockout
Caption: NOX1 is important for aortic aneurysm formation using the angiotensin II infusion murine model (**Table 2**)  Genetic elimination of NOX family members in experimental AAAsNOX1Angiotensin IINOX2ElastaseNOX3NOX4Fbn1C1039G/+NOX5DUOX1DUOX2p22phoxp47phoxp67phoxRac1Rac2
Genes (8): CD33 CYBB DUOX1 DUOX2 NOX1 NOX3 NOX4 NOX5
